Paper: PMC8787197
Gene lists read by software from the paper's tables and supplementary files (Rummagene). Names were converted to human gene symbols, whatever the organism studied; row order is not kept.

Column: Table_2.XLSX-Upregulated-Gene_Name
Caption: expected the analysis showed innate antiviral and inflammatory genes to be upregulated (Figure 3E; **Supplementary Table 2**)  List of genes that were differentially regulated between uninfected and DENV-infected cells both of which have been differentiated by PMA-treatment for 6 days  Click here for additional data file
Genes (363): ABCC5 ACTL9 ADAM8 ADTRP AEN AGTRAP AIFM2 AIM2 AIRIM AMBRA1 AMH AMIGO2 ANKRD33B ANKRD52 ANXA1 ANXA9 AP5B1 APBA3 APOL4 APOL6 ARL14 ARL17A ARMC5 ATF3 ATP6V0D2 BATF BATF2 BBC3 BCAR3 BCL2L11 BCL6 BIRC3 BTN2A1 BTN3A2 C19orf12 CA1 CABLES2 CAMK1G CASK CCDC167 CCDC69 CCDC74B CCL1 CCL3 CCL4 CCL5 CCNQ CD82 CD83 CDC42EP2 CDC42EP3 CEBPB CEP170B CHST3 CIC CITED2 CLDN14 CLDN15 CMTM3 CNNM3 COA7 COXFA4L3 CPT1A CREBRF CRLF2 CSAG3 CTNNA2 CTNS CTSS CTU1 CXCL1 CXCL11 CXCL2 CXCL3 CXCL8 CYP19A1 CYP2S1 DDX51 DDX60 DDX60L DENND4B DHX58 DNAAF2 DNAJB2 DPF2 DRD2 DRP2 DTNA DUSP16 DUSP3 DUSP4 DUSP8 DYNLT2 EGR4 ELF3 ELL ENTREP3 ETS2 ETV6 EXTL1 FAHD1 FAM53C FANCF FAS FBXO32 FBXO44 FBXO6 FHIP1A FKBP15 FLAD1 FNDC3A FNIP2 FOSL2 FOXJ2 FOXRED2 FZD4 G0S2 GADD45B GALM GARIN3 GATD1 GBP1 GCA GNA13 GNPDA1 GRAMD2B GRINA GTF2H2C GTF2IRD1 GYPC H1-4 H4C9 HDAC9 HDHD5 HERC6 HES4 HEXIM1 HGH1 HINT3 HPS4 HS1BP3 HS3ST3A1 HSPBAP1 ICAM1 ID2 ID3 IFI16 IFIH1 IFIT1 IFIT2 IFIT3 IGF2BP1 IGFBP6 IGFN1 IGLON5 IKBKE IL10RA IL1R1 IL6 INPP5E IQCN IRAK1 IRAK2 IRF1 IRF2BP2 IRF2BPL IRS2 ISG15 ISG20 ITK JUN JUND KDM6B KIFC2 KLF4 KLF6 KLHL21 KRT75 LAIR2 LCP2 LRRC58 LRRTM1 LTBR MAP3K8 MCTP1 MET MFSD2A MICALL1 MIDEAS MIIP MILR1 MMP1 MOB3B MROH1 MRPS26 MYCL MYEOV N4BP3 NABP2 NADK NAT14 NBPF1 NCF2 NCOA7 NEDD4L NFKB1 NFKB2 NFKBIA NFKBIE NINJ1 NIPSNAP3B NOD1 NR4A1 NR4A3 NUAK2 OAS2 ORAI1 OSGEPL1 OTUD1 OVGP1 PAFAH2 PARP8 PATL1 PATL2 PATZ1 PDE3B PDE4B PDE4DIP PGF PIGV PIK3IP1 PKIG PLA2G4C PLAAT4 PLAU PLB1 PLCG2 PLEKHA4 PLEKHF1 PLIN2 PLXNA1 PMAIP1 PML PODXL POGK POTEI POU6F2 PPM1K PPP1R15A PRKCQ PRR29 PRR5L PRR9 PRSS23 PRX PRXL2B PSG11 PSG4 PSG9 PSMB9 PTPRC PTPRR QTRT1 RELA RELB RGS9 RHBDF2 RHEBL1 RHOB RHOH RIGI RIOX1 RNASE10 RNF130 RNF19B ROBO4 RPIA RPP25 RSAD2 RTL9 SCN9A SDF2L1 SEMA3C SESN2 SETD1B SGSH SH3RF2 SLAMF7 SLC1A2 SLC25A15 SLC26A11 SLC27A2 SLC2A6 SLC38A7 SLC71A1 SLC75A1 SLC9A1 SMCR8 SMOX SNAI1 SOD2 SPRR2D SSH2 SSNA1 STAT5A STX11 TAP1 TBCC TENT5A TFAP2A TGFBR3 THNSL1 TICAM1 TMC5 TMEM140 TMEM14A TMEM160 TMSB4X TMUB2 TNF TNFAIP2 TNFAIP3 TNFRSF9 TNFSF10 TNS3 TOB2 TRAF1 TRAF5 TRANK1 TRIB2 TRIM58 TRIM69 TRMT61A TSHZ3 TYSND1 UAP1L1 UBE2J2 URM1 VAC14 WARS1 WDR4 YPEL2 ZBED5 ZBTB2 ZC3H12C ZC3H3 ZC3HAV1 ZCCHC14 ZDHHC8 ZFP36 ZFP36L2 ZNF165 ZNF22 ZNF248 ZNF250 ZNF263 ZNF425 ZNF449 ZNF546 ZNF74 ZNF777 ZNFX1 ZXDB

Column: Table_2.XLSX-Downregulated-Gene_Name
Genes (331): AAR2 ABCA13 ABCA2 ABCC2 ABCC3 ABHD10 ACBD7 ACVR1C ADAM18 ADAM28 ADAMTS10 ADAMTS3 ADGRB2 AFF3 AGPAT5 AKAP12 ALAS2 ALDH1A2 ALDOA ALS2CL APAF1 APCDD1L APLP2 APOA4 APOD ARHGAP11A ARHGEF10 ASPM ATP1A2 ATP1B1 ATP1B4 ATP2B2 ATP6V0A4 AURKC AUTS2 B3GNT7 BDH1 BIRC7 BNIP3 BTBD16 C12orf75 C1orf116 C1orf94 C7orf57 CA9 CACNA1A CACNA1E CASS4 CAVIN2 CCN5 CCR7 CD226 CD52 CDC6 CDH18 CDKN3 CENPQ CEP128 CEP55 CEP70 CES1 CGNL1 CILP CLEC10A CMKLR1 CNR1 COL18A1 COL1A1 COL6A2 CPAMD8 CPXM1 CR1 CR1L CRABP2 CRYAB CSRP1 CT47B1 CYP11A1 CYP4F11 CYP4F2 DCT DDO DHCR7 DHRS2 DHRS9 DLK1 DMKN DTL DZIP1L EBF1 EBP EEF1A2 EEF2 EGFL7 ERICH2 ESR1 ETV3L F2RL3 FAM133A FAM162A FAM3B FAM9B FBXO15 FGF23 FHDC1 FHL1 FKBP14 FLT1 FOLR1 FOXA2 FOXI1 FRMD3 FRY FST FUOM GABRQ GALNT5 GHR GIMAP6 GJA4 GJA5 GLB1L2 GLI3 GNG4 GOLGA6L22 GOLGA6L6 GPX8 GRIK3 GSTM3 GYPA GZMB HBA1 HBA2 HCST HEMGN HIPK3 HJURP HK2 HMGB3 HMGCR HMGCS1 HMMR HOMER1 HTR4 IDH2 IDI1 IGF1R IGSF9B IKBIP IL13RA2 IL19 IL21R IMPACT INAFM1 INSIG1 ITGA2B ITGA6 ITIH3 JAG1 JAM3 KCTD15 KIF4A KLK11 KLK13 KRT8 LAMA4 LDHA LDLR LEMD1 LINGO1 LPAR3 LRRC38 LYST LYVE1 MAGEH1 MAOA MAPK4 MAPT MARCKS MDK MECOM MEIS3 MEPE MGAT3 MICAL2 MID1 MLPH MMAB MMRN1 MNMIP1 MPO MRAP2 MRO MSMO1 MT4 MUC16 MYCT1 MYH14 MYL4 MYO3B NAP1L3 NME7 NRCAM NRGN NRXN2 NTM NTRK3 NTSR1 ODF2 OLFML3 OR2D3 OR7D4 OTUD3 OXCT1 P4HA1 PAPPA PASD1 PCSK6 PDGFRB PDLIM3 PGK1 PGM2 PIMREG PIR PLA2G4A PLA2G4E PLEKHB1 PLOD2 PLS3 PNCK PPFIA4 PRDM1 PRKCE PRKCZ PSD3 PTGDR2 PTPRM PTPRN2 PYGL RAB17 RAB3B RAMP1 RASAL1 RASGEF1B RASGRP2 RASL12 RBFOX1 RCN3 RGS2 RGS4 RRM2 RTL1 S1PR5 SARDH SBK1 SBSN SCARA3 SCART1 SCD SCUBE3 SEMA4D SESN3 SGIP1 SGO2 SHC2 SHCBP1 SLAMF1 SLC12A2 SLC26A8 SLC2A1 SLC2A10 SLC2A9 SLC6A2 SLC6A6 SMIM24 SNCA SNCB SORL1 SOX8 SOX9 SPAG4 SPECC1 SPMAP2 SPP1 STARD4 SUN3 SYNE1 TAGLN3 TCP11 TENM1 TESC TESPA1 TEX101 TF THBS4 TIAM1 TIMP3 TINAGL1 TLE2 TMCO4 TMEM117 TMEM255B TMEM97 TNFRSF19 TNFSF15 TNFSF8 TOR3A TP53I11 TRARG1 TREML2 TRIM10 TRIM15 TRIM54 TRPV6 TTK TUBA3C TYROBP ULBP2 UNC13A VCX VCX3A WNK4 WNT9A WWC1 XCL1 ZBTB7C ZFP42 ZNF672 ZNF692 ZP1 ZWINT

Column: Table_1.XLSX-Upregulated-Gene_name
Caption: Using such a criteria PMA was observed to induce differential regulation in 5,714 genes (**Supplementary Table 1**)  List of genes that were differentially regulated by PMA-treatment for 6 days in uninfected K562 cells  Click here for additional data file
Genes (2156): A2M AAK1 AAR2 ABCA1 ABCA13 ABCA2 ABCB1 ABCC3 ABCD1 ABI2 ABL2 ABLIM1 ABLIM3 ABR ABTB1 ABTB2 ACADVL ACAP1 ACBD3 ACBD7 ACER2 ACER3 ACOT11 ACOX1 ACRBP ACSL1 ACTN1 ACVR1 ACVR1B ACVR1C ACVRL1 ADAM10 ADAM18 ADAM19 ADAM8 ADAM9 ADAMTS10 ADAMTS16 ADAMTS17 ADAMTS3 ADAMTS4 ADAMTS6 ADAMTS9 ADCY10 ADCY2 ADCYAP1R1 ADGRB2 ADGRE2 ADGRE5 ADGRG3 ADM2 ADO ADPRH ADPRHL1 AFAP1 AFF3 AFF4 AGPAT5 AGRN AHCYL1 AHCYL2 AHNAK AHNAK2 AIDA AIM2 AK9 AKAP12 AKAP13 AKAP3 AKAP9 AKR1B1 AKR1E2 AKT3 ALAS1 ALDH1L1 ALDH1L2 ALDH3A2 AMFR AMOTL1 AMPD3 AMT AMZ1 ANGPTL4 ANKH ANKRD10 ANKRD33 ANKRD33B ANKRD42 ANKRD44 ANKRD55 ANO6 ANPEP ANTXR1 ANTXR2 ANXA2 ANXA4 ANXA5 ANXA6 AP1S2 APBB1 APBB2 APCDD1L APLP2 APOBR APOD APOL2 APOL3 APOL6 APPL2 AQP3 ARAP2 ARAP3 ARCN1 AREG ARF4 ARFGAP1 ARFGEF2 ARHGAP1 ARHGAP12 ARHGAP17 ARHGAP21 ARHGAP22 ARHGAP23 ARHGAP25 ARHGAP26 ARHGAP27 ARHGAP30 ARHGAP42 ARHGAP5 ARHGAP6 ARHGAP9 ARHGEF10 ARHGEF16 ARHGEF17 ARHGEF2 ARHGEF3 ARHGEF40 ARHGEF6 ARID3B ARID5B ARL1 ARL8A ARL8B ARLN ARMC9 ARMCX1 ARMCX2 ARMCX3 ARNT2 ARPC2 ARRDC2 ARRDC4 ARSA ASAP1 ASGR1 ASPH ASPHD1 ATF3 ATG101 ATG13 ATG16L2 ATG2A ATOSA ATOSB ATP10D ATP13A3 ATP1A2 ATP1B1 ATP1B3 ATP1B4 ATP2A3 ATP2B1 ATP2B2 ATP6AP2 ATP6V1D ATP8A2 ATP8B1 ATP8B4 ATP9A ATP9B AXL AZIN2 B2M B3GALT1 B3GNT9 B4GALT1 B4GALT4 B4GALT5 BACE2 BACH1 BACH2 BAG3 BAIAP3 BAK1 BAMBI BATF BATF3 BAZ2B BBC3 BBLN BBS10 BBS12 BBS2 BBX BCAP31 BCAS3 BCL10 BCL2A1 BCL2L1 BCL3 BCL6 BCLAF3 BDH1 BEAN1 BEND6 BET1 BET1L BEX2 BHLHE40 BICD1 BICDL1 BIN2 BIRC2 BIRC3 BIRC7 BLCAP BLZF1 BMAL1 BMAL2 BMF BMP1 BMP10 BMP6 BNIP3L BOK BRPF3 BRSK1 BSDC1 BTBD10 BTBD19 BTBD2 BTBD8 BTBD9 BTG2 BTN2A2 BTN3A1 BTN3A3 C11orf21 C11orf24 C11orf68 C11orf96 C12orf57 C12orf75 C17orf100 C1QTNF6 C1orf116 C1orf198 C22orf23 C2orf92 C3 C3orf52 C5 C5AR2 C9orf72 CA14 CA9 CACFD1 CACNA1A CACNA1E CACNA2D4 CACNB3 CADM2 CADM4 CADPS2 CALCOCO1 CALCOCO2 CALM1 CALN1 CALU CAMK2N1 CAMK4 CAMSAP2 CAP1 CAPG CAPN2 CAPN5 CAPRIN2 CAPS2 CARD11 CARMIL1 CASP3 CASP4 CASP7 CASS4 CASZ1 CATSPER1 CAV1 CAVIN1 CBFB CBL CBLB CBX7 CCDC174 CCDC200 CCDC28A CCDC7 CCDC71L CCDC74A CCDC91 CCDC92 CCL2 CCL4L2 CCN1 CCN5 CCNB3 CCND1 CCNG2 CCNL2 CCNY CCR7 CCRL2 CCS CCSER2 CD109 CD226 CD276 CD2BP2 CD33 CD3D CD40 CD44 CD52 CD55 CD58 CD63 CD69 CD72 CD74 CD82 CD83 CD84 CD9 CD93 CD96 CD99 CDC42BPB CDC42EP2 CDC42EP3 CDC50A CDCP1 CDH13 CDH18 CDH23 CDH24 CDHR3 CDIPT CDK18 CDKN1A CDYL CDYL2 CEACAM1 CEBPB CEMIP CEND1 CEP162 CERCAM CERK CFAP161 CFAP36 CFAP43 CFAP44 CFAP58 CFAP70 CFLAR CFP CHMP1B CHMP4B CHMP5 CHPF2 CHST2 CHSY1 CIRSR CLDN14 CLEC11A CLEC18B CLEC2B CLEC2D CLIC4 CLIP2 CLK1 CLK4 CLMP CLN8 CLSTN1 CLSTN3 CLU CMIP CMKLR1 CMTM3 CMTM6 CMTR2 CNIH3 CNIH4 CNOT12 CNOT6L CNR1 COBL COL15A1 COL17A1 COL18A1 COL1A1 COL1A2 COL6A1 COL6A2 COL6A3 COL7A1 COL9A1 COL9A3 COMMD6 COPA COPG1 COQ10B CORO1C CORO2A COXFA4L3 CPA5 CPD CPEB2 CPEB4 CPNE2 CPNE5 CPPED1 CPT1C CPXM1 CR1 CR1L CRABP2 CRACD CREB3L2 CREB5 CREBL2 CREBRF CRELD1 CREM CRIP2 CRISPLD2 CRMP1 CRYAB CRYBG3 CRYL1 CSF1 CSF1R CSF2RB CSGALNACT1 CSGALNACT2 CSNK1A1 CSNK1E CSNK1G3 CSPG4 CSRNP1 CSRNP2 CSRP1 CST3 CTBS CTDSP2 CTH CTHRC1 CTNNA1 CTNNA2 CTNNB1 CTNS CTSA CTSB CTSF CTSL CTSS CTTNBP2NL CUEDC1 CXCL11 CXCL16 CXCL8 CYB561 CYBA CYFIP1 CYFIP2 CYLD CYP11A1 CYP3A5 CYP4F11 CYRIA CYTH1 CYTH4 DAAM1 DACT3 DAG1 DAP DAPK1 DAPK3 DAPP1 DCBLD2 DCHS2 DCP1B DCSTAMP DCT DDAH1 DDIT4 DDR1 DDR2 DDX53 DDX60 DDX60L DEGS1 DENND10 DENND1A DENND2B DENND5B DEPP1 DGAT2 DGKI DHRS9 DHX58 DIP2A DIP2B DIRAS3 DISP1 DLG5 DLGAP4 DLK1 DMD DMTN DNAH1 DNAH11 DNAH17 DNAH3 DNAI1 DNAI4 DNAJB2 DNAJB5 DNAJB9 DNASE2 DNM3 DNMBP DOCK10 DOCK2 DOCK5 DOCK7 DOK2 DOT1L DPF3 DPY19L1 DPYSL2 DRAP1 DRC9 DRD2 DRP2 DST DTX3L DUSP1 DUSP10 DUSP14 DUSP18 DUSP23 DUSP3 DUSP4 DUSP5 DYNLT3 DYRK2 DYSF DZIP1L E2F7 EAF1 EBF1 ECE1 ECM1 EDEM1 EDEM3 EEIG1 EEPD1 EFCAB12 EFHC1 EFHC2 EFHD2 EFNA5 EFNB1 EFNB2 EGFLAM EGFR EGR1 EGR2 EGR3 EHD1 EHD2 EHD4 EHF EIF1 EIF1B EIF2AK3 EIF4E3 EIF4G3 ELK1 ELK3 ELL2 ELOVL7 EMILIN2 EMP2 ENDOD1 ENTHD1 ENTPD3 EPAS1 EPB41L1 EPHB6 ERCC1 ERFE ERGIC1 ERICH2 ERLEC1 ERO1A ERRFI1 ESAM ESR1 ETHE1 ETS1 ETS2 ETV3 EVA1B EVA1C EVC EXOC3L2 EXOC6B EXT1 F2R FAM107B FAM111A FAM114A1 FAM120B FAM133A FAM168A FAM171A1 FAM20B FAM219A FAM3C FAM43A FAM50A FAM8A1 FAM9B FANK1 FAS FAT3 FBLIM1 FBXO15 FBXO32 FBXO48 FBXW4 FBXW7 FCHO2 FCHSD1 FCRLA FCRLB FEM1C FER FER1L6 FERMT2 FERMT3 FGFR1 FGGY FHAD1 FHDC1 FHIP1A FHIP1B FHL1 FIG4 FILIP1 FKBP10 FKBP14 FKBP15 FLNA FLNB FLNC FLOT1 FLT1 FLVCR1 FLYWCH1 FLYWCH2 FMN1 FMN2 FMNL1 FMNL2 FMNL3 FMR1NB FNBP1L FNDC3A FNDC4 FNIP2 FOCAD FOS FOSB FOSL2 FOXA1 FOXA2 FOXA3 FOXJ2 FOXO3 FPR1 FPR3 FRMD3 FRMD4A FRY FSD1 FSIP2 FURIN FUT2 FXYD5 FYCO1 FYN FYRD1 G0S2 GABARAPL1 GABRA3 GABRB3 GABRE GABRQ GAD1 GADD45A GADD45B GADL1 GALNT1 GALNT12 GALNT6 GARRE1 GATAD2B GBA1 GBP3 GBP4 GBP5 GCC2 GCKR GCLM GCNA GCSAM GDF15 GDI1 GDPD5 GFAP GFOD1 GFPT1 GHR GIMAP2 GIMAP6 GIPC3 GIPR GJA1 GK GLG1 GLI3 GLIPR1 GLIS3 GLMP GLRX5 GLTP GLYAT GMEB1 GMFG GMIP GNA13 GNB5 GNG11 GNG12 GNG4 GNPTG GNS GOLGA5 GOLGA7 GOLGA8N GOLGB1 GOLT1B GPC1 GPCPD1 GPD2 GPR108 GPR137B GPR153 GPR180 GPR183 GPR3 GPR68 GPRC5C GPSM1 GPX3 GPX8 GRAMD2B GRAP2 GRB10 GRB7 GRHL1 GRIK1 GRIN2A GRIN2D GRK5 GRN GSDMB GSDME GSN GSPT2 GSTM3 GTPBP1 GULP1 GUSB GXYLT1 GZMM H6PD HAPLN3 HBEGF HBP1 HCLS1 HCRTR1 HDC HDHD3 HECA HECTD2 HELZ2 HERPUD1 HERPUD2 HES2 HEY1 HGD HGSNAT HID1 HIPK2 HIPK3 HIVEP2 HIVEP3 HLA-B HLA-C HLA-DPA1 HLA-DPB1 HLA-E HLX HMGA2 HMGCL HMGXB3 HMX3 HNMT HOMER1 HPCAL1 HPS1 HPS3 HRH1 HSD17B1 HSP90B1 HSPA13 HSPA5 HSPB8 HTR4 HVCN1 HYDIN HYI IBTK ICAM1 ICAM5 ICOSLG ID2 IER2 IER3 IER5 IER5L IFI16 IFI27L2 IFI6 IFIT3 IFNGR2 IFT27 IFT70A IGDCC4 IGF1R IGFBP4 IGFBP5 IGFBP6 IGIP IKBIP IKBKE IL10RA IL13RA1 IL15 IL16 IL17RC IL17RE IL18RAP IL1A IL1B IL1R2 IL21R IL27RA IL2RB IL2RG IL4R IL6 IL6R IL6ST IL7R IL9R INAFM1 ING1 ING4 INHA INPP4A INPP5K INPPL1 INSIG2 INTS6 IQGAP1 IRAK2 IRF1 IRF2 IRF6 IRF7 IRS2 ISG20 ITGA2 ITGA2B ITGA3 ITGA5 ITGA6 ITGA7 ITGAM ITGAV ITGAX ITGB1 ITGB1BP2 ITGB4 ITGB5 ITGB8 ITK ITM2B ITPKC ITPR2 ITPR3 ITPRID2 ITPRIP ITSN2 JAG1 JAK1 JAM2 JAML JARID2 JMJD1C JOSD1 JUN JUNB KALRN KANSL3 KAT6B KBTBD2 KCNG1 KCNJ16 KCNK1 KCNK9 KCNMA1 KCTD10 KCTD11 KCTD13 KCTD17 KCTD21 KCTD5 KDELR1 KDM3A KDM5B KDM6B KDM7A KDSR KHNYN KIAA0040 KIAA1614 KIF13B KIF16B KIF1A KIF21B KIF3B KIF3C KIFAP3 KIT KLF10 KLF12 KLF4 KLF6 KLF7 KLHL2 KLHL24 KLHL3 KLHL42 KLHL5 KLHL6 KLK1 KLK11 KLK13 KMT2E KMT5B KRABD5 KRCC1 KRT12 KRT15 KRT18 KRT19 KRT79 KRT8 KYNU LACTB LAMB2 LAMB3 LAMC1 LAMP2 LAPTM4A LAPTM5 LARGE1 LASP1 LAT2 LATS2 LCA5 LCP1 LCP2 LDAF1 LDLRAD4 LEMD1 LEMD2 LETM2 LGALS1 LGALS3BP LGMN LHX1 LIFR LIMK1 LIMS1 LINGO1 LIPG LITAF LMF1 LMF2 LONRF2 LONRF3 LPAR2 LPAR5 LPCAT1 LPP LPXN LRATD1 LRIF1 LRP1 LRP10 LRP12 LRRC32 LRRC4B LRRC8A LRRC8B LRRK2 LTBP1 LTBP2 LTBP3 LUZP1 LY6E LY6G5C LYST LYVE1 MAB21L3 MACC1 MAD2L1BP MAFA MAFF MAGEA10 MAGEA4 MAGEB17 MAGEB2 MAGEC2 MAGED2 MAGEH1 MALL MALT1 MAML2 MAML3 MAN1A2 MAN2B2 MANBA MANF MAOA MAP1LC3B MAP2K1 MAP3K10 MAP3K2 MAP3K6 MAP3K7CL MAP3K9 MAP4K4 MAP4K5 MAPK13 MAPK8IP3 MAPKAPK2 MAPT MARCHF3 MARCKS MAST3 MAST4 MBD4 MBNL2 MBOAT7 MCAM MCFD2 MCHR1 MCL1 MCRIP1 MDGA1 ME2 MEAK7 MED15 MED19 MEF2A MEF2D MEGF11 MEI1 MEIG1 MEIS3 METRNL MEX3C MFGE8 MFHAS1 MFSD12 MFSD2A MFSD6 MIB1 MIB2 MICA MICAL2 MID1 MIDN MILR1 MIMS2 MINPP1 MKLN1 MLC1 MLKL MME MMP19 MMRN1 MNMIP1 MOAP1 MOBP MOSPD1 MOSPD2 MPDZ MPIG6B MPZL3 MR1 MRAP2 MRO MROH1 MSMO1 MSR1 MSRA MSRB2 MT-CYB MT-ND5 MT-ND6 MT2A MTMR11 MTURN MUC12 MX2 MXD4 MYADM MYEOV MYH14 MYH9 MYL12A MYL9 MYLK MYO10 MYO15A MYO15B MYO18B MYO1C MYO1D MYO1F MYO3B MYO5A MYO7B MYO9B NAB1 NAB2 NABP1 NAGK NAV1 NAV2 NBPF12 NBPF14 NBPF19 NBPF20 NBPF4 NBPF8 NBPF9 NBR1 NCF2 NCK2 NCOA3 NCR3 NDFIP2 NDRG1 NDRG4 NECTIN1 NEK6 NEK7 NEMP2 NES NEU1 NFAT5 NFATC2 NFIL3 NFKB2 NFKBIA NFKBIE NGEF NIBAN1 NIBAN2 NINJ1 NKG7 NLGN2 NLRX1 NNMT NOSTRIN NOTCH1 NOTCH2 NPAS2 NPC1 NPC2 NPEPPS NPFFR2 NPHP1 NPL NPTN NPTXR NR3C1 NR4A1 NR4A2 NRBF2 NRBP1 NRCAM NREP NRGN NRIP1 NRIP3 NRP1 NRXN3 NT5DC4 NT5E NTRK1 NTRK3 NTSR1 NUCB2 NUMB NUMBL NUTM2D NXPH4 OAF OBSCN OBSL1 OCRL ODAPH OGA OPHN1 OPRL1 OPTN OR2D3 OR7D2 ORAI2 OS9 OSBPL10 OSBPL2 OSBPL7 OSMR OSTF1 OTOF OTUD1 OTUD3 OTUD7B P2RX1 P2RX4 P3H1 P3H4 P4HA2 PABIR2 PABIR3 PACS1 PAEP PAFAH2 PAGE2B PAIP2 PAK1 PAM PANX1 PANX2 PAPLN PAPPA PAPSS1 PAQR5 PAQR7 PARD3B PARP14 PARP16 PARP3 PARP4 PATL2 PAX6 PBX1 PBX3 PBX4 PBXIP1 PCBP3 PCDH1 PCMTD1 PCNX1 PCNX2 PCSK1 PDCD4 PDE2A PDE4D PDE7B PDGFA PDGFB PDGFRB PDK2 PDLIM4 PDLIM7 PDXDC1 PDZK1IP1 PEA15 PEAR1 PELI2 PEX6 PFKFB2 PGBD2 PGLYRP4 PGM2 PGM3 PHC2 PHETA1 PHF8 PHGDH PHLDA1 PHLDA2 PHLDB3 PHLPP2 PHYHIP PIGC PIGR PIK3AP1 PIK3C2B PIK3C3 PIK3CB PIK3CG PIK3IP1 PIKFYVE PIM3 PIP5K1C PITPNC1 PITPNM2 PJA1 PJA2 PKD1L2 PKDCC PKM PLA2G15 PLA2G4A PLA2G4C PLAAT4 PLAT PLAU PLAUR PLB1 PLEC PLEKHA1 PLEKHA2 PLEKHA4 PLEKHA6 PLEKHG3 PLEKHM1 PLEKHM3 PLEKHN1 PLEKHO1 PLIN3 PLK3 PLOD1 PLOD2 PLP2 PLPP2 PLPP3 PLS3 PLXNA1 PLXNB2 PMS2 PNMA1 PNP PNPLA2 PNRC1 PODXL POLR2A POMP PORCN POU2F2 PPARD PPFIBP1 PPIC PPIL6 PPP1R11 PPP1R15A PPP1R16B PPP1R18 PPP1R2 PPP1R26 PPP1R3B PPP1R3G PPP2R2A PPP3CA PPP3CB PRCP PRDM1 PRDM11 PRDM2 PRDX5 PRF1 PRKACB PRKAG2 PRKAR1B PRKCA PRKCE PRKCZ PRKN PRMT2 PRMT2IP PRNP PROCR PROS1 PRR5L PRRC1 PRSS21 PRSS22 PRSS23 PRSS3 PRUNE2 PSAP PSD3 PSD4 PSORS1C1 PSTPIP2 PTGIR PTGS1 PTHLH PTK2 PTK2B PTPN12 PTPN14 PTPN3 PTPN7 PTPRF PTPRH PTPRM PTPRN PTPRU PXN PXYLP1 PYGB PYGL QSOX1 QTMAN R3HCC1L RAB11A RAB13 RAB22A RAB29 RAB30 RAB32 RAB38 RAB3B RAB5A RAB5B RAB6A RAB7A RAB8B RABAC1 RABL2A RABL2B RAC2 RAI14 RALA RALB RALGDS RALGPS2 RAP1B RAP1GAP RAPGEF3 RAPGEF4 RAPGEF5 RAPH1 RASA3 RASAL2 RASEF RASGEF1B RASGRP2 RASGRP3 RASSF4 RASSF5 RASSF8 RB1CC1 RBFOX1 RBL2 RBMS1 RBMS2 RCAN3 RCL1 RCN3 RDH16 RECQL REEP1 REEP2 REL RELB RELL1 REN REST RETREG3 RFLNB RGCC RGL2 RGPD5 RGS12 RGS2 RGS20 RGS3 RHBDD2 RHBDF1 RHEX RHOB RHOBTB1 RHOBTB2 RHOBTB3 RHOH RHPN2 RIC8A RIGI RIMBP3 RIN1 RINL RIOK3 RIPK1 RIT1 RNASEL RND1 RNF11 RNF122 RNF130 RNF144A RNF168 RNF181 RNF187 RNF19A RNF19B RNF215 RNF6 RNFT1 ROBO3 RPH3AL RPP25 RPS27L RPS4X RPS6KA3 RRAS RRBP1 RSPH3 RTKN RTL6 RTN2 RTN4R RUBCNL RUSC2 S100A1 S100A10 S100A11 S100A13 S100A16 S100A6 S1PR5 SACK1G SACK1H SAMD14 SAMD4A SAMD8 SAMD9 SAMD9L SAMTOR SARAF SAT1 SBF2 SBK1 SCARB2 SCARF1 SCART1 SCG2 SCG5 SCUBE3 SCYL1 SDC2 SDC3 SDC4 SEC14L6 SEC16A SEC22B SEC23A SEC24A SEC24D SECISBP2L SEL1L3 SELENOM SELENOS SEMA4D SEMA4F SEMA7A SEPTIN9 SERINC1 SERINC2 SERINC3 SERPINB1 SERPINE1 SERPING1 SERPINH1 SERTAD1 SERTAD2 SESN2 SESN3 SETD7 SEZ6L2 SFXN3 SGIP1 SGK1 SGMS2 SGPL1 SGSM1 SH2B3 SH2D2A SH3BGR SH3BGRL3 SH3BP2 SH3BP5L SH3GLB1 SH3KBP1 SH3PXD2B SH3RF2 SH3TC1 SH3TC2 SHANK2 SHBG SHC2 SHC4 SHISA4 SHOC2 SIAE SIGIRR SIGLEC10 SIGLEC12 SIGLEC6 SIGLEC8 SIPA1L1 SKAP2 SKIL SLAMF1 SLAMF6 SLAMF7 SLC12A6 SLC14A1 SLC16A3 SLC17A5 SLC17A7 SLC1A4 SLC20A1 SLC22A1 SLC26A2 SLC29A3 SLC2A12 SLC2A14 SLC2A3 SLC2A9 SLC30A3 SLC35B3 SLC35D2 SLC35E4 SLC35F5 SLC35G2 SLC35H1 SLC36A4 SLC37A1 SLC38A10 SLC38A2 SLC38A9 SLC39A13 SLC41A1 SLC41A2 SLC44A1 SLC45A3 SLC46A3 SLC49A4 SLC4A3 SLC4A4 SLC60A2 SLC6A19 SLC6A4 SLC6A6 SLC7A8 SLC8B1 SLC9A1 SLC9A7 SLCO2B1 SLCO3A1 SLF2 SLFN11 SLFN5 SLU7 SMAD7 SMCO4 SMIM14 SMIM24 SMIM3 SMNDC1 SMOX SMPD1 SMPDL3A SMTN SMYD3 SNCA SND1 SNX10 SNX19 SNX21 SNX29 SNX30 SNX33 SNX9 SOCS1 SOCS3 SOCS6 SORBS1 SORBS2 SORL1 SOX8 SP100 SP140 SP6 SPAG4 SPARC SPARCL1 SPATA31A6 SPATA31H1 SPATS2L SPDYC SPECC1 SPHK1 SPICE1 SPIN1 SPINT1 SPIRE1 SPOCD1 SPOCK1 SPOPL SPRED3 SPRR2D SPRY2 SPRY4 SPSB1 SPTAN1 SPTBN1 SQLE SQSTM1 SRC SRGAP2 SRGAP2C SRPX SSBP3 SSH1 SSUH2 ST3GAL1 ST3GAL5 ST3GAL6 STAM2 STARD4 STARD8 STAT2 STAT6 STC1 STEAP1B STK10 STK17B STK38L STK39 STK4 STOM STON2 STRA6 STX11 STX18 STX1A STX1B STX4 STX5 STX8 STXBP1 SUCO SUFU SULF1 SULT1B1 SULT1C2 SURF4 SUSD1 SUSD6 SVIL SVIP SWAP70 SWT1 SYF2 SYNE1 SYNJ1 SYNJ2 SYP SYT11 SYT7 SYTL2 SYTL3 SZT2 TAB2 TACC1 TACC2 TAF13 TAF7 TAMALIN TANC1 TAP1 TBC1D1 TBC1D10C TBC1D2 TBC1D2B TBC1D8B TBCEL TBX19 TBX3 TBXAS1 TCAIM TCEAL8 TCEAL9 TCF7 TCF7L2 TCIRG1 TCL1B TCP11L1 TCP11L2 TCTN1 TDRD7 TDRKH TEAD3 TENM1 TENM2 TEP1 TESK1 TESPA1 TET2 TET3 TEX101 TFE3 TFEB TFPI TGFB1 TGFBI TGFBR2 TGIF1 TGM2 TGOLN2 THBD THBS1 THBS2 TIE1 TIGAR TIGD3 TIMP3 TINAGL1 TJP2 TLCD3B TLCD5 TLE2 TLN1 TLNRD1 TMBIM6 TMCC2 TMCO4 TMED9 TMEM106B TMEM117 TMEM127 TMEM132A TMEM134 TMEM156 TMEM158 TMEM169 TMEM185A TMEM191C TMEM208 TMEM212 TMEM217 TMEM243 TMEM255B TMEM26 TMEM263 TMEM273 TMEM39A TMEM45A TMEM50A TMEM51 TMEM54 TMEM59 TMEM59L TMEM63A TMEM86A TMEM87B TMEM92 TMEM98 TMF1 TMSB10 TNC TNFAIP1 TNFRSF10B TNFRSF12A TNFRSF1A TNFRSF1B TNFRSF21 TNFRSF9 TNFSF10 TNFSF14 TNFSF4 TNIK TNIP1 TNS1 TNS2 TNS3 TOM1 TOMM34 TOR1B TOR3A TP53BP1 TP53I11 TP53INP2 TP63 TPBG TPCN1 TPM2 TPM4 TPP1 TPPP2 TPRG1L TPST1 TRAF1 TRAF3IP3 TRAM1 TRANK1 TRIB1 TRIB3 TRIM10 TRIM15 TRIM24 TRIM25 TRIM26 TRIM29 TRIM38 TRIM62 TRIM68 TRIM69 TRIM8 TRIML2 TRIO TRPV2 TRPV6 TSC22D1 TSC22D3 TSPAN13 TSPAN15 TSPAN17 TSPAN18 TSPAN3 TSPAN4 TSPAN5 TSPAN9 TSPOAP1 TSPYL2 TTC21A TTC39A TTC7B TTLL7 TTYH3 TUBA1A TUBA3C TUBAL3 TUBB2A TUFT1 TUSC3 TUT7 TVP23B TWF1 TXNDC15 TXNDC2 TYROBP UACA UBA7 UBE2H UBE2L6 UBE2Q2 UBE2Z UBL3 UBQLN2 UBTD1 UBTD2 UBXN10 UBXN11 UBXN7 UEVLD UFM1 UGDH UHRF2 ULBP2 ULK1 UNC13A UNC5B UPP1 USO1 USP12 USP35 USP53 UTP3 VAMP4 VASH1 VASH2 VASN VAV1 VCAN VCL VCP VDR VEGFA VEPH1 VGF VGLL3 VGLL4 VIM VOPP1 VPS18 VPS39 VSIR VSTM4 VWA5A WASL WBP2 WDFY2 WDFY3 WDR1 WDR19 WDR26 WDR31 WDR37 WDR47 WDR54 WFS1 WIPF1 WIPF2 WIPI1 WIPI2 WSCD1 WWC1 WWTR1 XG XIRP1 XPC XYLT2 YAF2 YIPF5 YJU2B YPEL3 YPEL4 YPEL5 YWHAZ ZBTB1 ZBTB18 ZBTB38 ZBTB39 ZBTB4 ZBTB41 ZBTB43 ZBTB46 ZBTB7B ZBTB7C ZC2HC1C ZC3H12A ZC3H12C ZC3H6 ZCCHC24 ZDHHC21 ZEB1 ZFAND3 ZFAND5 ZFP36 ZFP36L1 ZFP36L2 ZFP42 ZFP69B ZFYVE1 ZFYVE27 ZG16B ZKSCAN3 ZKSCAN8 ZMIZ1 ZNF140 ZNF160 ZNF165 ZNF175 ZNF185 ZNF213 ZNF264 ZNF267 ZNF280A ZNF317 ZNF319 ZNF396 ZNF438 ZNF444 ZNF528 ZNF557 ZNF563 ZNF622 ZNF672 ZNF692 ZNF697 ZNF699 ZNF75D ZNF76 ZNF792 ZNF805 ZNF837 ZNF846 ZNF852 ZNF862 ZSCAN18 ZSCAN20 ZSCAN30 ZSCAN9 ZSWIM3 ZSWIM4 ZSWIM6 ZSWIM8 ZYX

Column: Table_1.XLSX-Downregulated-Gene_Name
Genes (1460): ABCB10 ABCC5 ABCE1 ABCF2 ABHD11 ABRAXAS1 ACACA ACAT1 ACBD6 ACSM3 ACTR5 ADAT2 ADCK1 ADD2 ADGRB3 ADISSP ADK ADORA2B AFMID AFP AGPS AHCTF1 AHCY AHSA1 AIFM2 AIG1 AIRIM AK2 AK5 AKAP1 AKAP19 AKR1C2 ALAS2 ALDH1A1 ALDH1B1 ALKBH2 ALKBH4 ALYREF AMD1 AMER1 AMMECR1 ANAPC1 ANAPC4 ANK1 ANKEF1 ANKRD16 ANKRD27 ANP32A ANP32E ANXA1 APEH APIP APOL4 APOO APOOL APRT AQP10 ARHGAP11A ARHGAP11B ARHGAP24 ARHGEF39 ARL4A ARMC6 ARV1 ASB13 ASF1A ASH2L ASIC4 ASPNAT ATAD3A ATAD5 ATIC ATP23 ATP5F1A ATP5F1B ATP5F1D ATP5IF1 ATP5MC1 ATP5MC3 ATP5ME ATP5PB ATP6V0E2 ATP6V1A ATP7A ATP7B ATPAF1 AURKAIP1 AURKB B3GALNT1 B4GALNT4 B4GALT2 B9D1 BAG1 BAG2 BAG4 BARD1 BCAT2 BCCIP BCKDHB BCL6B BCL7A BCS1L BEND3 BIRC5 BLM BLMH BLVRA BLVRB BNIP1 BOLA3 BOP1 BRF1 BRI3BP BRIX1 BUB1 BUD23 BYSL BZW2 C1orf35 C2CD2 C5orf15 C8orf33 CA1 CA8 CACYBP CAD CALB1 CAMKMT CARNMT1 CASP6 CAT CAV2 CBFA2T3 CBX2 CCDC124 CCDC137 CCDC138 CCDC167 CCDC28B CCDC34 CCDC59 CCDC85B CCDC85C CCDC86 CCL26 CCNA2 CCNB1 CCNB2 CCND2 CCNE1 CCNF CCNG1 CCT2 CCT3 CCT5 CCT7 CCT8 CD24 CD80 CDADC1 CDC123 CDC14A CDC20 CDC25A CDC42EP1 CDC45 CDC7 CDCA2 CDCA3 CDCA4 CDCA5 CDCA7 CDCA7L CDCA8 CDIN1 CDK4 CDK6 CDKN1C CDKN2C CDKN3 CDT1 CENPE CENPH CENPL CENPM CENPW CEP20 CEP57L1 CEP78 CEP83 CEP85 CFD CHCHD10 CHEK2 CHML CHPT1 CHRNA5 CHST12 CHST3 CIAO2A CILK1 CIP2A CISD2 CISD3 CITED2 CKB CKS1B CLIC2 CLNS1A CLPP CLSPN CMSS1 CMTR1 CNN2 COA1 COA4 COA6 COA7 COBLL1 COCH COL6A5 COLEC11 COLGALT1 COLGALT2 COMMD8 COMMD9 COMTD1 COPS3 COQ2 COQ3 COTL1 COX11 COX7C CPAP CPED1 CPNE7 CPT1A CRY2 CRYZ CSE1L CSPG5 CSTF2 CTAG2 CTNNAL1 CTPS2 CUL4A CWF19L1 CXCL2 CXCL3 CYB5A CYB5R2 CYC1 CYCS CYP26A1 D2HGDH DAP3 DARS2 DAZAP1 DBF4 DBF4B DBR1 DCAF4 DCLRE1A DCPS DCTPP1 DCUN1D5 DCXR DDHD2 DDT DDX11 DDX18 DDX20 DDX21 DDX27 DDX31 DDX39A DDX51 DDX54 DDX55 DDX56 DEAF1 DEPDC1B DEPDC7 DES DFFA DFFB DHFR DHODH DHRS11 DHRS13 DHX30 DHX37 DICER1 DLAT DLC1 DLD DLGAP5 DMAC1 DMBX1 DNA2 DNAAF2 DNAAF5 DNAJC11 DNAJC12 DNAJC19 DNMT3B DNPH1 DOCK11 DOHH DOLPP1 DPH2 DPH5 DPH6 DSCC1 DTWD2 DTYMK DUS1L DUT DYNC1LI1 DZIP3 E2F2 E2F5 E2F8 EBAG9 EBNA1BP2 EBPL ECHDC1 ECHDC2 ECHDC3 ECT2 EDARADD EEF1A2 EEF1B2 EEF2KMT EFHD1 EFNA1 EIF1AX EIF2B1 EIF2B3 EIF2D EIF3B EIF3C EIF3K EIF4A3 EIF4EBP1 EIF5A ELAC2 ELOVL6 ELP6 EMC8 ENDOG ENOPH1 ENTR1 ENY2 EPB42 EPCAM EPHB4 EPOP EPPK1 ERCC2 EREG ERH ERI3 ERMAP ESD ESPL1 ESR2 ESRRB ETFA EVL EXO1 EXOC3L4 EXOSC10 EXOSC2 EXOSC8 EXOSC9 EXPH5 EZH2 FABP5 FADS1 FAH FAM117B FAM124B FAM162A FAM178B FAM184A FAM216A FAM78A FAM86B1 FANCA FANCD2 FANCF FARSA FARSB FASN FASTKD3 FASTKD4 FBL FBXO5 FBXO9 FBXW9 FDPS FECH FGFR3 FGFR4 FH FIRRM FKBP4 FKBP5 FLAD1 FOXM1 FRAT2 FSAF1 FUT1 FXN FYB1 FZD1 FZD4 GAB1 GAB3 GADD45GIP1 GAL GALM GALNT2 GAMT GAR1 GART GAS6 GATD1 GCAT GCDH GCFC2 GDPD1 GEMIN2 GEMIN5 GEMIN6 GFI1B GFM1 GGA1 GGH GINS1 GLIPR2 GLMN GLOD4 GLUL GMDS GMNN GNB4 GNL3 GNL3L GOT2 GPAM GPATCH4 GPN3 GPR161 GPR63 GRHPR GRK3 GSE1 GSR GSTK1 GSTP1 GTF2H1 GTF2H2 GTF2H2C GTF2H3 GTF2I GTF3A GTF3C6 GTPBP4 GTPBP6 GTSE1 GUF1 GYG1 GYG2 GYPA GYPB GYPC GYPE H1-2 H1-3 H1-4 H1-5 H2AC11 H2AC12 H2AC13 H2AC15 H2AC20 H2AC21 H2AC4 H2AC8 H2BC1 H2BC11 H2BC12 H2BC12L H2BC13 H2BC17 H2BC18 H2BC26 H2BC5 H2BC9 H3C1 H3C10 H3C13 H3C2 H3C7 H4C1 H4C11 H4C2 H4C3 H4C4 H4C5 H4C8 H4C9 HACD3 HAND2 HASPIN HAUS6 HBA1 HBA2 HBD HBQ1 HCN3 HDAC2 HDDC2 HDGF HDHD5 HEATR1 HEATR3 HECW2 HEMGN HEMK2 HES6 HGH1 HIC2 HINT1 HINT2 HMBS HMGB1 HMGB2 HMGB3 HMGN2 HMGN5 HNRNPA1L3 HNRNPAB HNRNPD HNRNPDL HOXB9 HPS4 HRAS HRC HS3ST3A1 HS3ST3B1 HS6ST1 HSD17B10 HSD17B8 HSDL2 HSF2 HSP90AA1 HSPA4L HSPB1 HSPBP1 HSPD1 HTATSF1 HTR1F IARS2 IBA57 ID1 IDE IDH3B IGF2BP1 IGSF10 IKZF1 ILF3 IMMP2L IMP3 IMP4 IMPA2 IMPDH2 INCENP ING3 INHBE INPP5J INTS9 IPO5 IRAG2 IRAK1 ISOC2 ITGAE ITGB3BP ITM2A ITPRIPL1 JDP2 JRK KARS1 KBTBD6 KCNE3 KCNH2 KCNQ5 KCTD15 KDM1A KDM2B KDM8 KEL KHK KIF15 KIF18A KIF18B KIF1C KIF20A KIF20B KIF22 KIF23 KLF1 KLHDC4 KLHL18 KMT5A KNL1 KNOP1 KNSTRN KNTC1 KRT10 LANCL2 LAS1L LBR LCLAT1 LDAH LDB1 LDHB LETM1 LIAS LIN28B LIN7C LIN9 LMNB1 LONP1 LONRF1 LPCAT3 LPL LRCH2 LRFN1 LRPPRC LRRC20 LRRC40 LRRC45 LRRC58 LRRC75A LRRCC1 LSM2 LSM5 LSM6 LSS LYAR LYN LYRM4 LYRM7 LYSMD2 MACIR MAD2L1 MAG MAGI1 MAGI3 MAK16 MAN2A2 MANEA MARCHF1 MARS2 MATK MBLAC2 MBOAT1 MCCC2 MCM10 MCM2 MCM3 MCM4 MCM7 MCRS1 MCU MDH2 MDK MDN1 ME1 MED20 MED30 MEIOB MEST METTL26 METTL2A METTL3 METTL4 MEX3A MGST1 MGST2 MICALL2 MIIP MIS18A MITF MIX23 MLLT1 MLST8 MLXIPL MMAB MMP15 MMS22L MND1 MON1A MPC1 MPC2 MPND MPST MRM1 MRM2 MRPL1 MRPL11 MRPL13 MRPL16 MRPL18 MRPL19 MRPL20 MRPL21 MRPL22 MRPL23 MRPL24 MRPL27 MRPL28 MRPL3 MRPL32 MRPL39 MRPL4 MRPL42 MRPL44 MRPL47 MRPL48 MRPL50 MRPL54 MRPL58 MRPS12 MRPS15 MRPS18B MRPS21 MRPS23 MRPS26 MRPS27 MRPS34 MRPS9 MRS2 MRTO4 MS4A3 MS4A6A MSH2 MTCH2 MTCL1 MTERF2 MTHFD1 MTHFD1L MTIF2 MTMR2 MTMR4 MTMR8 MTNAP1 MTO1 MTPAP MTREX MUC19 MVD MVK MYB MYBBP1A MYBL2 MYC MYO9A MZT1 MZT2A NAA50 NABP2 NACC2 NADK NAE1 NARF NASP NAT10 NAT14 NBPF1 NCALD NCAPG NCAPH NCR3LG1 NDC1 NDUFA12 NDUFA5 NDUFAB1 NDUFAF2 NDUFAF4 NDUFAF5 NDUFAF8 NDUFB3 NDUFB6 NDUFB7 NDUFS5 NDUFS7 NDUFV1 NEFH NEIL3 NEK2 NEK3 NELFB NENF NFIA NFIX NFRKB NGDN NHERF1 NHP2 NICOL1 NLE1 NLN NMRAL1 NMU NOAZFP NOC2L NOC3L NOC4L NOD1 NOL10 NOL11 NOL4L NOL8 NOL9 NOLC1 NOM1 NOP14 NOP16 NOP2 NOP58 NOPCHAP1 NOS3 NOTUM NPM1 NPM3 NQO2 NR6A1 NRARP NRG4 NRM NSL1 NSMCE4A NSUN2 NT5M NTHL1 NTPCR NUBP2 NUCLEOLIN NUDCD1 NUDT1 NUDT12 NUDT16L1 NUDT8 NUF2 NUFIP1 NUP107 NUP155 NUP160 NUP205 NUP210 NUP35 NUP37 NUP62CL NUP85 NUP93 NUSAP1 OAT ODC1 OR2W3 ORC1 ORC5 OSBP2 OSBPL3 OSR2 OTUD6B OTX1 P2RY1 PACSIN3 PAFAH1B3 PAICS PAK1IP1 PAK2 PALM PALMD PANK1 PAQR4 PAQR8 PARK7 PARP1 PARPBP PATZ1 PAXX PBK PCCB PCDH9 PCGF6 PCIF1 PCNA PCYT2 PDCD11 PDCD2 PDCD5 PDCL3 PDE11A PDE3B PDE4DIP PDHA1 PDSS1 PDZD8 PEBP1 PELP1 PEMT PES1 PEX2 PEX7 PFAS PGAP2 PGAP4 PHB1 PHF14 PHF19 PHF20 PHF6 PHF7 PHKB PIEZO1 PIF1 PIGH PIM1 PIM2 PKMYT1 PKN3 PKP3 PLA2G12A PLCB1 PLCD1 PLCE1 PLCXD1 PLEKHH3 PLK1 PLK4 PLPPR3 PM20D2 PMS1 PNMA6A PNO1 PNPLA4 PNPT1 PODXL2 POGLUT2 POLD2 POLE2 POLE3 POLE4 POLG2 POLQ POLR1A POLR1E POLR1F POLR2E POLR2F POLR2I POLR3G POLR3H POLR3K POP1 POP7 POU6F2 PPA1 PPAT PPIA PPIH PPIL1 PPIL2 PPIL3 PPIP5K2 PPM1E PPM1H PPP1CC PPP2R1B PRC1 PRDX1 PRDX3 PRDX4 PRELID1 PRKAR2B PRKCQ PRKDC PRKX PRMT3 PRMT6 PRMT7 PRPF19 PRPS2 PRR19 PRSS12 PRXL2A PRXL2B PSAT1 PSMA3 PSMA4 PSMB2 PSMB3 PSME3 PSMG1 PSMG3 PSMG4 PSRC1 PTBP1 PTCD3 PTCH2 PTGER3 PTGES2 PTGES3 PTH2R PTMA PTP4A3 PTPRC PTPRR PUM3 PUS1 PUS7 PUS7L PUSL1 PWP1 PWP2 PWWP2B PXMP4 PYCR3 QRSL1 QSOX2 QTRT1 RAB3IL1 RAC3 RAD1 RAD18 RAD51 RAD51C RAN RARG RASGEF1A RASGRP4 RBBP8 RBM28 RBM41 RBMX RBP5 RBX1 RCHY1 RELN REXO4 RFC2 RFC3 RFC5 RFESD RFXANK RFXAP RHAG RHOT1 RHOXF2 RIDA RIOK1 RIOX1 RIPOR3 RITA1 RMI1 RNF126 RNF157 RNF182 ROBO2 ROR2 RPA3 RPE RPF2 RPIA RPL14 RPL22L1 RPP40 RPS11 RPS19 RPS21 RPS23 RPS26 RPS5 RPS6KA1 RPS6KL1 RPS9 RPUSD1 RPUSD2 RRP1 RRP15 RRP1B RRP7A RRP9 RSL1D1 RTN4IP1 RUMY3 RUMY4 RUSC1 RUVBL1 RUVBL2 RWDD1 RXYLT1 RYR1 SAAL1 SAC3D1 SACK1D SAPCD2 SART3 SASS6 SCAP SCARB1 SCCPDH SCFD2 SCML2 SCO1 SCRIB SDHAF3 SDHB SEH1L SEPTIN8 SERBP1 SERHL2 SERPINF1 SERPINI1 SESTD1 SET SF3B5 SFXN2 SFXN4 SGF29 SGMS1 SGO1 SGTA SH2D1B SH2D3A SH3BGRL SH3BGRL2 SH3GL3 SHF SHLD2 SHMT1 SIVA1 SIX4 SKA1 SKA2 SKA3 SKIC8 SKP2 SLC10A4 SLC18B1 SLC22A23 SLC25A1 SLC25A13 SLC25A17 SLC25A19 SLC25A20 SLC25A23 SLC25A26 SLC25A33 SLC25A4 SLC25A42 SLC27A5 SLC29A1 SLC29A2 SLC2A8 SLC30A10 SLC33A2 SLC35G1 SLC38A5 SLC39A8 SLC40A1 SLC4A7 SLC5A6 SLC68A1 SLC7A11 SLC9A2 SLCO4A1 SLFN14 SLX9 SMARCB1 SMC2 SMIM1 SMIM10 SMPD2 SMPD4 SMYD5 SNRNP25 SNRPA SNRPC SNRPD1 SNRPD2 SNRPE SNRPF SNRPG SNTA1 SNU13 SOCS2 SOD1 SORD SOSTDC1 SOX5 SPAG6 SPATA9 SPATC1L SPC24 SPIN4 SPON2 SPTA1 SPTB SPTBN2 SRI SRM SRSF2 SRSF3 SRSF7 SSB SSBP1 SSBP4 SSNA1 ST6GALNAC1 ST6GALNAC2 ST8SIA6 STAR STAT5A STC2 STEAP3 STK25 STMN1 STMN3 STOML2 STRIP2 SUCLA2 SUCLG1 SULT1A1 SUPT16H SUPV3L1 SURF2 SURF6 SUV39H2 SVBP SYDE2 SYNGR3 TACC3 TADA1 TAF4B TANGO6 TARBP1 TBCE TBL3 TBXA2R TCF3 TCOF1 TEAD4 TEC TEDC2 TESMIN TET1 TEX15 TEX19 TEX30 TFAM TFDP1 TFDP2 TFR2 TFRC TGS1 THADA THAP4 THOC3 THOC6 TICRR TIMCC TIMELESS TIMM10 TIMM21 TIMM22 TIMM44 TIMM50 TIMM8B TIPIN TK1 TKT TMA16 TMEM108 TMEM126B TMEM131L TMEM147 TMEM14A TMEM160 TMEM161A TMEM177 TMEM183A TMEM201 TMEM237 TMEM41A TMEM52 TMEM97 TMPO TMT1A TMTC4 TMUB1 TMX1 TNFRSF8 TNPO2 TOMM22 TOMM40 TOMM40L TONSL TOP1MT TOP2A TPD52L1 TPGS2 TPRKB TPX2 TRAP1 TRAPPC2L TRIM58 TRIM65 TRIM7 TRIP13 TRIP6 TRMT10A TRMT10C TRMT61A TROAP TRUB1 TSACC TSEN15 TSEN2 TSEN54 TSLIG3B TSPAN14 TSPO TSR1 TTC27 TTC32 TTF2 TTI1 TTLL12 TUBB TUBD1 TUFM TXNDC16 TYMS UBAC1 UBE2N UBE2T UBIAD1 UBQLN4 UCK2 UCP2 UHRF1 UMPS UNG UQCC3 UQCC4 UQCR10 UQCRC2 UQCRH UQCRQ URB1 URB2 URM1 UROS USP1 USP21 USP44 USP5 UTP14A UTP15 UTP18 UTP20 UTP6 VBP1 VCF2 VDAC3 VMA22 VWA8 VWDE WDCP WDHD1 WDR12 WDR18 WDR3 WDR36 WDR4 WDR43 WDR5 WDR62 WDR75 WDR76 WDR77 WDR89 WDSUB1 WNT5B WSCD2 WWOX XK XPO4 XPO5 XRCC2 XTBD1 XYLB YBX1 YBX3 YDJC YEATS4 YJU2 YTHDC2 ZBTB10 ZBTB2 ZC3H7B ZC3HC1 ZCCHC4 ZFP64 ZFPM2 ZFYVE28 ZIC2 ZIC5 ZMYM3 ZMYND19 ZNF100 ZNF107 ZNF138 ZNF180 ZNF22 ZNF239 ZNF248 ZNF257 ZNF273 ZNF30 ZNF33B ZNF385D ZNF420 ZNF43 ZNF467 ZNF480 ZNF485 ZNF573 ZNF589 ZNF593 ZNF598 ZNF639 ZNF675 ZNF689 ZNF714 ZNF724 ZNF726 ZNF730 ZNF777 ZNG1A ZNRF3 ZRANB3 ZWINT ZYG11A
